Gene lists read by software from the paper's tables and supplementary files (Rummagene). Names were converted to human gene symbols, whatever the organism studied; row order is not kept.

Genes (26): MVP, BIRC6, JAK3, MLH1, BRCA1, RAD52, JAK2, DNHD1, MYH11, PAPSS2, NIBAN3, MSH6, IL32, RECQL, ATR, ETAA1, MLLT10, ETV6, TNFRSF9, BRAT1, TP53, KSR1, MAP2K2, NOTCH1, BMP6, WRN
Column: fgene-16-1624306.nxml-TABLE_2-Gene

Paper: PMC12454056
